Paper: PMC11933339 (part 1 of 3)
Source: Rummagene, which extracts columns of genes from supplementary tables. Genes are given as human symbols even where the study used another organism, and not in the table's order.

Column: 42003_2025_Article_7846.nxml-Table_2-Gene; 42003_2025_7846_MOESM9_ESM.pdf-0-Gene
Genes (5): GBP4, PCBP2, PLD3, PNPLA1, RELT

Column: 42003_2025_7846_MOESM3_ESM.xlsx-Table_S16-Unnamed_1
Genes (1247): AARS2, ABCA13, ABCA5, ABCA6, ABCA9, ABCC6, ABHD5, ABRACL, ABRAXAS1, ACADSB, ACHE, ACSM4, ACSS3, ADA, ADAM11, ADAM17, ADAMDEC1, ADAMTS10, ADD1, ADD3, ADGRA3, ADIRF, ADK, AFAP1, AFAP1L2, AGAP2, AGMAT, AIG1, AIMP2, AK8, AKAP10, AKR1A1, AKR1E2, ALAD, ALAS1, ALDH16A1, ALDH2, ALG14, ALKBH3, ALKBH6, ALPK1, ALPK3, ALPL, AMBRA1, AMDHD1, AMFR, AMIGO2, AMOTL1, ANAPC4, ANK1, ANKRD23, ANKRD33B, ANKRD37, ANKRD42, ANKRD54, ANKRD6, AOX1, AP1AR, APBB1, APC2, APIP, APLF, APLP1, APMAP, APOL3, APOM, ARG2, ARHGAP1, ARHGAP32, ARHGEF12, ARHGEF17, ARHGEF19, ARHGEF39, ARHGEF40, ARL11, ARL4A, ARMC9, ARMH2, ARPIN, ARRB1, ARSB, ASB5, ASB8, ASCC2, ASNS, ASPH, ATG4C, ATP12A, ATP1A3, ATP2B2, ATP2C1, ATP2C2, ATP6V0A2, ATP6V0E1, ATP6V1E2, ATP8B1, AUTS2, AVEN, AZI2, BACH2, BAG2, BAIAP2, BAIAP2L1, BBLN, BBOF1, BBS2, BBS7, BCCIP, BCL10, BCO2, BDH2, BFAR, BFSP1, BICDL1, BIVM, BMP4, BOLA3, BPI, BPIFB4, BRAP, BRD9, BRINP2, BRIX1, BRME1, BSCL2, BTBD2, BTD, BTN1A1, BTRC, C1GALT1, C1QL3, C21orf140, CA9, CAB39L, CACNA1B, CACNB3, CACNG4, CADM1, CALHM2, CAPN14, CAPN5, CAPN7, CAPRIN2, CASP6, CASP9, CASR, CBARP, CBLIF, CBR4, CBY1, CCDC107, CCDC126, CCDC136, CCDC137, CCDC14, CCDC152, CCDC170, CCDC18, CCDC184, CCDC3, CCDC38, CCDC57, CCL16, CCNL1, CCP110, CCS, CD1A, CD1D, CD200, CD276, CD300H, CD300LG, CD38, CD46, CDHR1, CDIN1, CDK5RAP1, CDK5RAP3, CDO1, CDON, CELA1, CENPQ, CEP162, CEP192, CEP83, CEP85, CEP89, CFAP184, CFAP91, CHCHD5, CHD1L, CHGA, CHGB, CHMP6, CHPT1, CHST10, CIAO3, CIITA, CILK1, CINP, CIRSR, CITED4, CIZ1, CKAP4, CLCA4, CLCN1, CLDN15, CLEC17A, CLEC1A, CLEC2B, CLEC4A, CLIP1, CNGA1, CNGA3, CNKSR1, CNNM3, CNOT11, COA1, COA8, COL15A1, COLGALT1, COMTD1, COQ4, COQ6, CORO1C, CORO2A, COX7B2, COX7C, CPA5, CPAP, CPLANE1, CPM, CPNE3, CPNE9, CPT2, CPXM2, CRBN, CREG1, CRYBG2, CRYZ, CSNK1A1, CSPP1, CST7, CTC1, CTH, CTNNAL1, CTSA, CTSH, CTSO, CXCL13, CXCL8, CYB5D2, CYB5R2, CYP27A1, CYP2J2, DAB2IP, DBI, DBNDD2, DBNL, DBT, DCTD, DCTN2, DDX1, DDX19B, DECR1, DEGS2, DENND10, DENND1A, DENND6A, DERA, DGKD, DHCR24, DHRS4, DHRS7B, DHX29, DHX32, DHX35, DHX37, DHX58, DIABLO, DIS3L, DIS3L2, DLG5, DMAC1, DMRTA1, DNAAF9, DNAH17, DNAH9, DNAJC12, DNAJC13, DNAJC16, DNAJC28, DNAJC3, DOK6, DOP1B, DPP4, DRC10, DRC9, DTD2, DUS4L, DUSP11, DUSP12, DYM, DYNC2I1, DYRK4, DZIP1, EAPP, EBF3, EBF4, EBPL, ECHDC1, ECHDC3, ECI1, ECM1, EEF1A1, EEF2KMT, EFHC1, EFNA1, EFNA2, EGFL8, EIF2AK1, EIF2B1, EIF2B2, EIF2B4, EIF3D, EIF3M, EIF4ENIF1, ELFN2, ELL3, ELN, EMC1, EMC4, EMP2, ENAM, ENG, ENOPH1, ENTPD4, ENTPD8, EPB41L3, EPN2, ERAL1, ERAP1, ERAP2, ERCC3, ERCC4, ERCC5, ERCC6, ERH, ERICH1, ESR1, ETFBKMT, EVPL, EXOC3L4, EXOSC10, EXTL1, EXTL2, EXTL3, FA2H, FAABTP, FABP2, FADS6, FAF2, FAHD2A, FAIM2, FAM111B, FAM114A2, FAM149A, FAM163A, FAM171A1, FAM184A, FAM216B, FAM241B, FAM32A, FANCC, FANCI, FARP1, FASTKD1, FASTKD2, FAT1, FAT2, FBF1, FBLIM1, FBN1, FBXL19, FBXO24, FBXO40, FBXW8, FCGRT, FCSK, FDPS, FDX1, FECH, FER1L5, FERMT3, FGFR1, FGL1, FH, FHAD1, FHIP1A, FHOD1, FIS1, FKBP15, FLACC1, FLVCR2, FLYWCH1, FMO5, FNBP1, FOCAD, FRZB, FSD1L, FSD2, GABBR1, GALNT1, GALNT10, GALNT11, GALNT2, GALNTL5, GARIN5A, GARRE1, GATD3, GBA1, GBP4, GBP5, GCSAM, GEN1, GGA2, GIMAP4, GIMAP5, GIMAP7, GLB1L2, GLDC, GLO1, GLOD4, GLT1D1, GLUL, GLYCTK, GNA14, GOLM2, GOT1L1, GPANK1, GPM6A, GPN1, GPSM2, GPT2, GPX7, GRB10, GRB14, GRIN3A, GSN, GSTA4, GSTM3, GSTO1, GSTT1, GTF2A1, GTF2E2, GTPBP2, GTPBP4, GUCY1B1, GYPB, H2BC4, HAAO, HACD4, HACE1, HACL1, HACL2, HADHA, HADHB, HARS2, HAT1, HCLS1, HCN3, HDDC2, HEATR5A, HEATR9, HECTD4, HEXB, HHEX, HLF, HMOX2, HOMER2, HPS4, HPSE, HRH4, HSD11B1L, HSD17B13, HSD17B3, HSF2BP, HSF4, HSPA1A, HSPBAP1, HTR1B, HUS1, IAH1, ICA1, IDNK, IFI27, IFI27L2, IFI30, IFI44L, IFNAR1, IFT38, IFT88, IHO1, IL18BP, IL1A, IL32, IMP4, IMPACT, IMPDH1, INSYN1, INTS14, INTS7, IPO13, IQANK1, IQCK, ITGA3, ITGAD, ITGAX, ITGB1BP1, ITGB4, ITPK1, IVNS1ABP, IZUMO2, JAM2, JAM3, KASH5, KATNA1, KCNA6, KCNH2, KCNIP2, KCNJ1, KCNJ2, KCNK10, KCNMB3, KCNS1, KCTD14, KCTD18, KCTD6, KIAA1191, KIF13A, KIF17, KIF23, KIF27, KIF7, KIFC3, KIR3DL2, KIR3DS1, KLHL2, KLHL21, KLHL33, KLHL36, KLHL8, KLK7, KLRF2, KLRG1, KNOP1, KPNA7, KRABD2, KRABD3, KRT23, L3HYPDH, LACC1, LAIR1, LATS2, LCTL, LDAF1, LEAP2, LEO1, LEPROTL1, LGALS12, LHFPL2, LIG3, LIMS2, LINS1, LMAN2L, LMF2, LNX1, LNX2, LOXL4, LPIN2, LRATD1, LRG1, LRP11, LRRC20, LRRC34, LRRC42, LRRC51, LRRC61, LRRC73, LRRN4CL, LTA4H, LTBP3, LTBP4, LY6G6F, LY86, LY9, LY96, LYPD8, LYPLA1, LYRM7, LYST, MAD1L1, MAGEF1, MALSU1, MAN2C1, MANBA, MANSC1, MAP2K2, MAP3K20, MAP3K8, MAPRE2, MAPRE3, MARVELD2, MCM10, MCM2, MCM3AP, MCMDC2, MCUB, MDC1, MED23, MED28, MED6, MED7, MEGF9, METTL14, METTL21A, MFSD11, MFSD2B, MGAM, MGARP, MGST2, MICAL1, MICAL2, MICAL3, MICU2, MIGA1, MKRN2, MLPH, MMAA, MMADHC, MMP3, MOB3B, MOG, MORN3, MORN4, MPP2, MPP7, MPST, MRAS, MREG, MRM1, MRM2, MRM3, MRNIP, MRPL22, MRPL32, MRPL47, MRPL49, MRPL51, MRPL55, MRPS11, MRPS15, MRPS22, MRPS31, MRPS35, MSH3, MSI1, MT1A, MT1E, MTARC2, MTERF2, MTPAP, MTR, MTUS1, MX1, MYCL, MYG1, MYH11, MYL12B, MYO1A, MYO7B, N4BP2L2, N4BP3, NAAA, NAALAD2, NAIF1, NANOS1, NAPB, NAPEPLD, NCBP1, NCBP2, NCR3, NDST1, NDUFA10, NDUFA2, NDUFAF1, NDUFV2, NECAP2, NEIL2, NEK1, NEMP2, NETO2, NEU3, NFU1, NFX1, NGLY1, NIBAN3, NIPA2, NIPSNAP3A, NKAPL, NKD2, NLE1, NLRP1, NMRAL1, NMT2, NMUR2, NOL12, NOP9, NOPCHAP1, NOS3, NPTN, NRAP, NRGN, NSA2, NSMCE4A, NSUN3, NT5DC3, NT5M, NUFIP1, NUP210L, NUP37, NUP42, NXN, OAZ2, OBI1, OGFOD1, OGFRL1, OOSP2, OR2W1, OR5B2, ORC5, OSBPL11, OSBPL6, OTOP1, OTUD7B, OXA1L, P2RX5, P2RY1, PACRGL, PALB2, PALM2AKAP2, PANK2, PANX1, PAPLN, PAPSS2, PAQR4, PARG, PARN, PATL1, PCBD1, PCDHGA2, PCNX4, PCOLCE, PCTP, PDC, PDCD11, PDE5A, PDHX, PDLIM7, PDZRN3, PEA15, PEMT, PEPD, PES1, PEX11B, PEX26, PEX3, PFAS, PFKFB2, PFKP, PFN2, PGD, PHACTR1, PHETA2, PHGDH, PHYKPL, PI4KA, PICK1, PIGK, PIGM, PIGP, PIGR, PIGS, PIGV, PINK1, PITRM1, PIWIL2, PKMYT1, PKN2, PKP2, PLA2G6, PLA2G7, PLCXD2, PLEKHG1, PLEKHG7, PLPP3, PLSCR2, PLXNB1, PLXNB2, PNLDC1, PNPLA1, PNPLA7, PODXL, POFUT3, POGK, POLD3, POLH, POLN, POLQ, POLR1F, POLR2K, POLR3A, POLR3C, POP1, PPFIA2, PPFIA4, PPFIBP1, PPID, PPIF, PPP1R15A, PPP1R1B, PPP2R3A, PPP4R3B, PRDM10, PRDX3, PRELID2, PRIMPOL, PRKCA, PRKCI, PRKDC, PRMT9, PROC, PROKR1, PROSER1, PROSER3, PRSS1, PSMD5, PTCD3, PTER, PTGDR2, PTGR1, PTGR3, PTPRR, PYCARD, QPCT, RAB11FIP5, RAB14, RAB19, RAB21, RAB42, RAB6B, RABEPK, RACGAP1, RAD1, RAD51D, RAD9A, RAET1G, RAP2A, RARB, RASA3, RASD2, RBBP5, RBPMS2, RDH8, REPIN1, RFC5, RFK, RFT1, RFTN2, RGS2, RHOT1, RIC3, RILPL2, RINL, RLBP1, RMDN1, RNASE13, RNF135, RNF14, RNF141, RNF144B, RNF207, RNF214, RNF24, RNF39, RO60, RPP14, RPP30, RPS23, RPS3A, RPS6KA5, RPS6KL1, RPUSD4, RRP12, RRP8, RSPH10B, RSPH9, RSPO1, RTCA, RTN4RL1, RUFY1, RUNX1T1, RUSC1, SACS, SAMD1, SAPCD1, SARM1, SAT2, SAXO6, SBF2, SCARB2, SCN3A, SCNN1D, SCRN3, SCYL3, SDCCAG8, SDHAF3, SDHAF4, SDHC, SEC14L1, SEC22A, SELENOM, SELENOP, SELENOT, SETD6, SETMAR, SFMBT2, SFXN1, SFXN4, SGO2, SGSM3, SHB, SHF, SHISAL2A, SIAE, SIGLEC5, SIK3, SIRAL2, SIRPB1, SIRT2, SKIC2, SKIL, SLAMF1, SLC14A1, SLC15A4, SLC16A3, SLC17A7, SLC19A2, SLC1A1, SLC1A4, SLC20A2, SLC23A3, SLC25A11, SLC25A17, SLC25A35, SLC25A45, SLC27A4, SLC2A10, SLC30A1, SLC35A5, SLC35E3, SLC36A4, SLC37A1, SLC37A3, SLC38A11, SLC38A6, SLC39A11, SLC39A6, SLC39A9, SLC3A1, SLC46A1, SLC49A3, SLC66A3, SLC67A1, SLC6A15, SLC6A16, SLIRP, SLTM, SLX4IP, SMG6, SMIM11, SMIM15, SMIM17, SMIM19, SMPD2, SMPDL3B, SMURF1, SMYD2, SNAI1, SNRPA1, SNX8, SNX9, SOBP, SOD3, SP2, SP4, SPA17, SPACA7, SPAG4, SPART, SPATA7, SPDYA, SPHK2, SPICE1, SPMAP2, SPTAN1, SPTSSA, SQOR, SRBD1, SS18L2, SSR1, SSTR2, STAC2, STAP1, STEAP2, STON2, STRADA, STX1A, STYX, SUCLG2, SULT1C4, SUMF2, SUPV3L1, SVIL, SVIP, SYCP2, SYCP3, SYDE1, SYMPK, SYNDIG1L, SYNJ2, SYT3, SYT4, SYT5, SYT7, TAB1, TACC1, TADA3, TAF1B, TAF1C, TAF4, TANGO6, TAP2, TARP, TARS3, TBC1D15, TBC1D17, TBC1D8, TBCB, TBCE, TDP1, TDRD9, TENM4, TENT4B, TENT5C, TEX12, TEX264, TFAP2C, TFB1M, TFDP2, TGFB2, THAP4, THOC7, THRB, THUMPD2, TIE1, TIGD2, TIPIN, TJAP1, TKFC, TLE4, TLK1, TLR3, TLR4, TLR6, TM7SF2, TMEM109, TMEM114, TMEM119, TMEM132A, TMEM150B, TMEM169, TMEM176B, TMEM205, TMEM216, TMEM225B, TMEM232, TMEM235, TMEM248, TMEM267, TMEM43, TMEM51, TMEM86A, TMEM97, TMOD3, TMPRSS2, TMPRSS3, TMPRSS6, TMPRSS9, TMT1A, TMX4, TNFAIP6, TNFRSF21, TNK1, TOR1A, TP53I13, TP53I3, TP53RK, TPRN, TPST2, TRAP1, TRAPPC10, TRAPPC13, TRAPPC6B, TREM1, TREM2, TREML2, TRIM10, TRIM14, TRIM16, TRIM36, TRIM38, TRIM41, TRIM45, TRIM5, TRIM52, TRIM59, TRIM6, TRIM66, TRIM7, TRIO, TRIOBP, TRIT1, TRMT10B, TRMT5, TSPAN1, TSPAN15, TSSC4, TTC17, TTC28, TTC3, TTC9C, TTLL1, TTLL5, TTLL9, TUBA1C, TUBD1, TUFT1, TULP3, UBA5, UBAP2, UBE2N, UBE3B, UBE3C, UBXN10, UCHL3, UFM1, UGCG, UGGT2, UGT8, UNC119, UNC50, UNC5A, UNC93A, URB1, UROS, USE1, USP33, UTP25, UTP6, UXS1, VAMP5, VAMP8, VASH1, VCAM1, VEGFC, VLDLR, VPS26B, VPS52, VRK3, VSIG2, VTI1B, VWA3B, VWA5A, VWCE, VXN, WDR31, WDR73, WDR76, WDR83OS, WDR86, WNT10A, WSCD1, XPOT, XRCC2, XRCC5, XYLB, YBEY, YEATS4, YIF1B, ZBTB24, ZBTB48, ZBTB8B, ZC2HC1A, ZC3H8, ZCWPW1, ZDHHC13, ZKSCAN2, ZNF174, ZNF177, ZNF184, ZNF202, ZNF205, ZNF227, ZNF23, ZNF263, ZNF268, ZNF277, ZNF283, ZNF311, ZNF317, ZNF34, ZNF414, ZNF45, ZNF518B, ZNF621, ZNF684, ZNF703, ZNF740, ZNF786, ZP2, ZPR1, ZSCAN12, ZSCAN26, ZUP1, ZWILCH, ZWINT

Column: 42003_2025_7846_MOESM3_ESM.xlsx-Table_S17-Unnamed_1
Genes (1551): AADAT, AAGAB, AANAT, AASDH, ABCA13, ABCA6, ABCF2, ABCG2, ABHD17B, ABRACL, ABRAXAS1, ABTB2, ACAD11, ACAD8, ACADM, ACAN, ACBD6, ACOT7, ACOT8, ACOX1, ACRBP, ACSS3, ACTL8, ACTN1, ACTR1B, ACTRT3, ACVRL1, ADA, ADAM11, ADAM17, ADAMDEC1, ADAMTS10, ADAT1, ADCK1, ADCYAP1R1, ADD1, ADGRA3, ADGRF3, ADGRG5, ADI1, AEBP1, AFAP1, AGGF1, AGL, AGMAT, AGPAT4, AGPS, AGR2, AHCYL2, AIG1, AKAP10, AKR1A1, AKR1E2, ALAD, ALDH16A1, ALDH2, ALDH3A2, ALDH6A1, ALG14, ALKBH3, ALKBH6, ALPK3, ALPL, ALS2, AMDHD1, AMFR, AMIGO2, AMOTL1, ANAPC4, ANKH, ANKRD46, ANXA4, AOC3, AOPEP, AOX1, AP1AR, AP1M1, APAF1, APBB1, APBB1IP, APC2, APEX1, APIP, APLF, APLP1, APMAP, APOBEC3H, APOL3, APP, ARFGAP1, ARFIP1, ARHGAP1, ARHGAP25, ARHGEF12, ARHGEF19, ARHGEF39, ARHGEF40, ARL11, ARL4D, ARL6IP4, ARMC1, ARMC7, ARMH4, ARPIN, ARSA, ARSB, ASAP1, ASAP2, ASB8, ASCC2, ASIP, ASNS, ASPHD2, ASZ1, ATG3, ATG4C, ATIC, ATP10D, ATP13A2, ATP2C1, ATP6V0A2, ATP6V1B2, ATP6V1D, ATP6V1E2, ATXN7L3B, AUH, AVEN, BAIAP2, BBLN, BBOF1, BBS2, BCAR3, BCAS2, BCL10, BCO2, BDH2, BICDL1, BID, BIN2, BIRC2, BOLA3, BPI, BPNT2, BRAP, BRD9, BRIX1, BRME1, BTBD2, BTBD3, C1GALT1, CAB39L, CACNA1B, CACNB3, CACNG4, CADM1, CADM4, CAPN14, CAPN5, CAPN7, CARS2, CASP6, CASP9, CASR, CBARP, CBLIF, CBY1, CC2D1B, CCDC107, CCDC112, CCDC137, CCDC14, CCDC170, CCDC184, CCDC194, CCDC38, CCDC57, CCDC8, CCDC91, CCDC92, CCM2, CCNG2, CCT5, CD14, CD1A, CD1D, CD1E, CD200, CD276, CD300E, CD300LG, CD46, CD86, CD9, CDC37L1, CDC42EP5, CDC42SE2, CDCA7L, CDH10, CDIN1, CDK18, CDK3, CDK5RAP1, CDKL4, CDO1, CDPF1, CELA1, CENPB, CENPV, CEP162, CEP41, CEP70, CEP72, CEP83, CEP85, CEP89, CERS6, CES2, CETN3, CFAP161, CFAP184, CFAP298, CFAP418, CFAP91, CFAP99, CFDP1, CFI, CGAS, CHCHD5, CHD1L, CHGA, CHML, CHMP6, CHPT1, CHRAC1, CHRDL2, CHRNA3, CIAO1, CIRSR, CIZ1, CLCA4, CLCN1, CLEC2B, CLEC4A, CLHC1, CLIP1, CLN6, CNOT11, CNPY1, COG4, COL14A1, COL15A1, COL20A1, COL4A2, COL6A3, COMMD6, COPS3, COPS9, COQ10B, COQ4, COQ6, CORO1C, CORO2A, COX7A2, COX7C, CP, CPA4, CPA5, CPLANE1, CPM, CPNE3, CPOX, CPT2, CRAT, CREB5, CREG1, CRIM1, CRTC3, CRYAB, CRYBG2, CRYL1, CSNK1A1, CSPP1, CSRP2, CST7, CSTB, CTBP1, CTNNAL1, CTNND1, CTPS1, CTSA, CTSO, CTSS, CTSZ, CXCL8, CYB5D2, CYB5R2, CYFIP2, CYP27A1, CYP2J2, CYP2R1, DAP3, DAPK1, DARS1, DBI, DBNDD2, DBT, DCAF11, DCAF6, DCK, DCTN4, DCUN1D4, DDOST, DDX1, DDX19B, DDX27, DECR1, DEGS1, DENND2A, DENND2B, DENR, DERA, DGKD, DHCR24, DHRS1, DHRS4, DHX29, DHX35, DHX37, DHX9, DIAPH1, DIS3L, DLAT, DLGAP3, DLGAP4, DMAC1, DMRTA1, DNAAF9, DNAH17, DNAH9, DNAJB13, DNAJC13, DNAJC17, DNAJC21, DNAJC27, DNAJC28, DNAJC3, DND1, DNM1, DNPEP, DOCK5, DOP1B, DPEP3, DPH3, DPH6, DPM1, DPP4, DPYSL3, DRC10, DRC9, DSCC1, DTD2, DUS2, DUS4L, DUSP11, DUSP12, DUSP16, DUSP19, DYNC2I1, DYNC2LI1, DZIP1, E2F2, EAF2, EAPP, EBF4, EBNA1BP2, EBPL, ECHDC1, ECHDC3, ECM1, ECT2, EFEMP1, EHBP1, EHHADH, EIF2B1, EIF2B2, EIF3M, EIF4E2, EIF4ENIF1, ELK4, ELL3, ELP1, EMC1, ENAM, ENOPH1, ENTPD4, ENTPD6, ENTPD8, EPAS1, EPN2, EPS15L1, ERAP1, ERAP2, ERCC3, ERCC5, EREG, ERGIC3, ERH, ESR1, ETFB, ETFBKMT, EVI5, EVPL, EXOSC10, EXT2, EXTL1, EXTL2, EXTL3, EYA3, F11R, FAABTP, FABP2, FABP3, FADS6, FAHD2A, FAM111B, FAM114A1, FAM114A2, FAM161B, FAM163A, FAM167A, FAM168B, FAM171A1, FAM174A, FAM184A, FAM184B, FAM185A, FAM229B, FAM32A, FAM3C, FAM43A, FAM76A, FAN1, FANCC, FANCM, FASN, FASTKD1, FASTKD2, FAT2, FBF1, FBH1, FBLIM1, FBN1, FBXL8, FBXO4, FBXW8, FCER1A, FCSK, FDPS, FER, FER1L5, FGD6, FHAD1, FHIP1A, FHOD1, FIG4, FKBP15, FKRP, FKTN, FLACC1, FLVCR2, FMNL2, FMO2, FMO5, FNBP1, FRMD4A, FRZB, FSD1L, FTO, FUCA1, FXYD5, FXYD6, GALNT10, GALNT11, GALNT3, GALNTL5, GARIN2, GARIN5A, GARRE1, GART, GATAD1, GATD3, GBA1, GBP4, GBP5, GBP6, GCGR, GCK, GCNT4, GCSAM, GDAP1, GEN1, GET1, GGT5, GHDC, GHSR, GIGYF2, GIMAP4, GIMAP5, GIMAP7, GIMAP8, GINS3, GJB6, GLB1L2, GLDC, GLG1, GLIPR2, GLS, GMPS, GNA14, GNB5, GNG10, GNG5, GNPDA1, GOLM2, GOLPH3L, GOSR2, GPATCH4, GPHN, GPN1, GPR141, GPR160, GPR179, GPSM2, GPT2, GPX7, GRAMD1B, GRAMD2B, GRB10, GRIN3A, GRK4, GRWD1, GSDMA, GSTK1, GSTM3, GSTT1, GTF2A1, GTF2F2, GTPBP10, GTPBP4, GUCY1B1, GUF1, GZF1, GZMM, HAAO, HACD1, HACD4, HACE1, HACL1, HADHA, HADHB, HARS2, HAS3, HAVCR2, HDC, HDDC2, HDHD3, HEATR9, HEBP1, HEBP2, HECTD4, HELB, HELQ, HEMK2, HEXB, HID1, HLF, HLTF, HMGCR, HMGCS2, HOMER2, HPF1, HPS4, HPSE, HRH2, HS3ST1, HSCB, HSD11B1L, HSD17B13, HSD17B3, HSD17B4, HSF2BP, HSF4, HSPB6, HSPBAP1, HSPG2, HTR1B, HUS1, IAH1, ICA1, ICE1, IDNK, IFI30, IFNAR1, IFT52, IFT54, IFT81, IFT88, IGFLR1, IGFN1, IKBIP, IL10, IL12RB1, IL12RB2, IL18BP, IL18R1, IL1A, IL1R1, IL1R2, IL1RAP, IL2, IL21, ILDR2, ILK, IMMP1L, INIP, INKA2, INSYN1, INTS14, INTS2, INTS7, IPO7, IQANK1, IQCB1, IQCC, IQSEC3, IRAK4, ISOC2, ITGA3, ITGB1BP1, ITGB2, ITGB4, ITGB5, ITPK1, ITPRIPL1, IZUMO2, JAKMIP1, JAM2, KANSL1L, KAT14, KAT2B, KATNBL1, KCNH2, KCNH3, KCNK10, KCNMB3, KCNN1, KCNN3, KCNS1, KCTD18, KCTD19, KDM1A, KDR, KGD4, KIAA1191, KIF17, KIF23, KIF27, KIF7, KIFC3, KIR3DL2, KIR3DS1, KLF1, KLF13, KLHL2, KLHL21, KLHL27, KLHL33, KLHL35, KLHL42, KLHL7, KLRF1, KLRF2, KLRG1, KLRK1, KMO, KPNA5, KRABD3, KREMEN1, KRI1, KRT23, KXD1, L3HYPDH, LAIR1, LAMC1, LANCL1, LATS2, LAYN, LCN2, LCTL, LDLRAD3, LEO1, LGALS9, LGALSL, LIAS, LIMS2, LINS1, LMAN2L, LMBR1L, LMF2, LMO4, LMTK3, LNP1, LNX2, LOX, LPAR3, LPIN3, LPL, LRAT, LRATD1, LRATD2, LRFN3, LRG1, LRP11, LRP4, LRRC42, LRRC51, LRRC61, LRRC74B, LRRC8B, LRRFIP1, LSM5, LTA4H, LTB4R, LTBP4, LY6D, LY75, LY9, LYAR, LYPD8, LYPLA1, LYSMD1, LYZ, LZTR1, MALSU1, MANBA, MANEA, MAP3K1, MAP3K13, MAP3K8, MAP4K3, MAP4K5, MAP6D1, MAPK15, MAPKAPK5, MAPRE3, MARVELD2, MAST4, MATN3, MCAM, MCM3AP, MCMDC2, MCTP1, MCUB, MECR, MED23, MED27, MED28, MED6, MED7, MEGF9, MET, METRNL, METTL14, METTL21A, METTL6, MFF, MFSD11, MFSD2B, MFSD6, MGAM, MGARP, MICAL1, MICU2, MIDEAS, MIGA1, MLC1, MLKL, MLPH, MLYCD, MMAA, MMP15, MMP3, MNMIP1, MOB3A, MOB3C, MON2, MORN3, MOV10L1, MPHOSPH8, MPP2, MPP7, MPST, MRAS, MRE11, MREG, MRI1, MRM1, MRNIP, MROH8, MRPL22, MRPL32, MRPL37, MRPL46, MRPL47, MRPL51, MRPL55, MRPL57, MRPS11, MRPS15, MRPS27, MRPS35, MRPS6, MRPS9, MT1A, MTA3, MTARC1, MTARC2, MTBP, MTHFD2L, MTMR3, MTPAP, MTRR, MVK, MX1, MYBPH, MYCL, MYG1, MYH14, MYH3, MYO19, MYO1A, MYO1D, N4BP2L2, N4BP3, NAAA, NAIF1, NANP, NAPEPLD, NAT10, NBN, NCAPD2, NCAPG, NCBP2, NCF2, NDST1, NDUFA10, NDUFA2, NDUFAF1, NDUFV3, NEDD1, NEIL2, NEK1, NEK11, NEMP2, NEU3, NEUROD4, NFATC3, NFU1, NFX1, NIBAN3, NIPA2, NIPAL1, NIPAL2, NIPSNAP3A, NKD2, NLE1, NLRP1, NME2, NMNAT1, NMT2, NMUR1, NOL12, NOL3, NOL6, NOP9, NOPCHAP1, NOS3, NPHP1, NPTN, NSA2, NSMF, NSUN3, NT5DC3, NUBPL, NUDCD1, NUDT16, NUDT19, NUDT4, NUDT7, NUGGC, NUMBL, NUP107, NUP155, NUP42, OBI1, OCEL1, ODAD4, OGFOD1, OGFRL1, OLIG2, OMA1, OOSP2, OPTN, ORC3, ORC5, ORC6, OSBPL11, OSBPL3, OSBPL6, OSER1, OSTF1, OTOP1, OTUD3, OTUD7B, OTULINL, OXT, P2RX5, P2RX7, P2RY1, PACSIN2, PADI2, PAK6, PALM2AKAP2, PALS1, PANK2, PAPLN, PARD6B, PARP1, PARP4, PARVB, PBX4, PBXIP1, PCBD2, PCDHA13, PCDHGA2, PCED1B, PCK2, PCNP, PCNX1, PCYOX1L, PDC, PDE2A, PDE5A, PDHX, PDLIM7, PDPR, PDSS2, PEA15, PELI2, PEMT, PEPD, PEX3, PEX5, PFAS, PFDN4, PFKFB2, PFKP, PGBD2, PGGT1B, PHETA2, PHGDH, PHYH, PHYKPL, PICK1, PIGK, PIGL, PIGM, PIGR, PIGS, PIGV, PIH1D1, PIK3R2, PIK3R3, PINK1, PITRM1, PIWIL2, PKIB, PKN2, PKP2, PKP4, PLA2G12A, PLCB4, PLCXD2, PLEKHA5, PLEKHJ1, PLEKHM2, PLPP3, PLPPR5, PLSCR2, PM20D2, PMPCB, PNLDC1, PNMA8A, PNPLA7, PODNL1, PODXL, POGK, POLD3, POLDIP2, POLN, POLR1F, POLR2K, POMGNT1, POPDC3, PPA2, PPFIA4, PPFIBP1, PPP1R15A, PPP1R15B, PPP1R1B, PPP1R3E, PPP2R3A, PPP4R3B, PRDX2, PRELID2, PRKCI, PRKCZ, PRKDC, PRMT7, PRMT9, PROC, PROKR1, PROSER1, PROSER2, PROSER3, PRPSAP2, PRR7, PSMB5, PSMC1, PSMD2, PSMD5, PSME4, PSMG1, PTER, PTGES2, PTGIR, PTGR1, PTP4A2, PTP4A3, PTPDC1, PTPN21, PTPRR, PUS1, PWP1, PWP2, PYGO1, PYROXD1, QTRT1, RAB11FIP5, RAB14, RAB17, RAB21, RAB24, RAB2A, RAB3IP, RAB6B, RABEPK, RABGAP1L, RACGAP1, RAD1, RAET1G, RALGPS2, RAP1B, RAP2A, RAP2B, RARS1, RASAL2, RASAL3, RASD2, RASSF2, RASSF5, RB1, RBIS, RBM19, RBM25, RCAN1, RCBTB2, RCCD1, RCHY1, RCL1, RCN1, RDH13, RDH14, RDH8, REC114, RELT, REPIN1, RESF1, RFK, RFTN2, RGS14, RGS2, RGS20, RHCG, RHOBTB2, RHOT1, RIC3, RINL, RIT1, RLBP1, RMDN1, RMND5B, RNASE13, RNASE4, RNASEH1, RNASEL, RNF121, RNF135, RNF14, RNF141, RNF146, RNF207, RNF214, RO60, RPA1, RPF1, RPF2, RPH3A, RPH3AL, RPL12, RPS23, RPS6KA5, RPS6KB1, RPS6KL1, RPS9, RRP1B, RRP8, RSBN1, RSBN1L, RTCA, RUFY4, RUNDC1, RUNDC3B, RUNX1T1, RUSC1, S1PR3, SACK1H, SACS, SAFB2, SAMD1, SAP130, SARDH, SARM1, SAT2, SAXO6, SBF2, SBNO1, SCARB2, SCARF1, SCN3A, SCN4A, SCPEP1, SCRN3, SCUBE1, SCYL3, SDCCAG8, SDF2, SDHAF4, SDHC, SEC14L1, SEC14L2, SEC14L4, SEC16B, SEC22A, SEC61A2, SELENOM, SELENOP, SELENOT, SELP, SEMA5B, SEPTIN9, SESN2, SETD4, SETD6, SETX, SEZ6, SFMBT2, SFT2D1, SFXN1, SGCA, SGO2, SH2D7, SH3BGRL3, SHB, SHF, SHISA8, SHISAL2A, SIGLEC5, SIK3, SIRAL2, SIRPB1, SIRT2, SLC13A3, SLC15A4, SLC16A3, SLC17A7, SLC19A2, SLC1A4, SLC1A5, SLC22A15, SLC22A5, SLC24A3, SLC25A11, SLC25A30, SLC25A46, SLC27A1, SLC27A4, SLC2A10, SLC31A1, SLC35A5, SLC35F2, SLC37A1, SLC38A11, SLC39A11, SLC43A3, SLC46A1, SLC49A3, SLC4A8, SLC52A2, SLC66A3, SLC6A15, SLC6A16, SLC71A1, SLC7A6, SLC7A6OS, SLC9A5, SLIRP, SLX4IP, SLX9, SMAD6, SMARCA4, SMARCAL1, SMARCD2, SMG8, SMIM11, SMIM15, SMIM17, SMPD2, SMPD3, SMPDL3B, SNAPC5, SNPH, SNTA1, SNTB1, SNX1, SNX16, SNX5, SNX9, SOBP, SOD2, SOD3, SORT1, SP140L, SP2, SP4, SPACA7, SPART, SPATA20, SPATA21, SPATS2, SPEG, SPMIP6, SPTAN1, SPTLC2, SPTSSA, SQOR, SRBD1, SRR, SSPN, SSX2IP, ST3GAL1, ST3GAL6, ST6GAL1, STAC2, STAP1, STARD9, STAU1, STK3, STON1, STON2, STRADA, STX11, STYX, SUPT20H, SVIL, SYCP3, SYDE1, SYNDIG1L, SYNJ1, SYT3, SYT5, TAB1, TADA1, TAF1B, TAF1C, TAF4, TANC1, TANGO6, TARBP2, TARP, TARS3, TATDN3, TBC1D15, TBC1D31, TBC1D5, TBCB, TBCCD1, TBCEL, TCP11L2, TENT4A, TEPSIN, TEX12, TEX14, TFAP2C, TFB1M, TFCP2, TFDP2, TFF2, TGFB2, THAP12, THAP3, THAP4, THAP9, THUMPD2, TIFA, TIGD2, TIMM44, TJP1, TJP2, TKTL2, TLDC2, TLE2, TLE4, TLE6, TLK1, TLR10, TLR4, TLR6, TLX2, TM6SF1, TMEM119, TMEM128, TMEM132B, TMEM150B, TMEM161A, TMEM169, TMEM176A, TMEM176B, TMEM177, TMEM18, TMEM205, TMEM232, TMEM235, TMEM243, TMEM267, TMEM35B, TMEM62, TMEM63A, TMEM64, TMEM67, TMEM69, TMEM70, TMEM71, TMEM87B, TMEM9, TMEM94, TMEM97, TMOD3, TMPRSS3, TMPRSS9, TMT1A, TMX1, TNFRSF4, TNK2, TNR, TOMM22, TOMM7, TOMM70, TOR1B, TP53I13, TP53I3, TP53RK, TPRN, TPST2, TRAPPC10, TRAPPC13, TRAPPC6B, TRIM16, TRIM2, TRIM36, TRIM41, TRIM45, TRIM5, TRIM52, TRIM59, TRIM6, TRIM66, TRIM7, TRIO, TRIOBP, TRIQK, TRIT1, TRMT10B, TRMT44, TRPC1, TSEN54, TSLIG3C, TSNARE1, TSPAN1, TTC22, TTC23L, TTC28, TTC7B, TTF2, TTL, TTLL5, TTLL9, TTYH1, TTYH2, TUBA1C, TUBE1, TUFT1, TULP3, TULP4, TXLNA, TXNDC16, TXNDC9, UAP1, UBA5, UBAC2, UBAP2, UBE2Q2, UBE3B, UBE3C, UCHL3, UCMA, UFL1, UFM1, UGGT2, UGT8, UNC119, UNC50, UNC5A, UNC93A, UNG, UPF1, USE1, USO1, USP33, USP48, USP5, USP53, USP6NL, USPL1, UST, UTRN, VAC14, VAMP5, VAMP8, VAPB, VASH1, VAV1, VDAC1, VMAC, VPS16, VPS18, VPS26B, VPS37B, VPS54, VRK3, VSTM2L, VSX1, VTI1B, VWA3B, VXN, WARS2, WDFY1, WDFY2, WDPCP, WDR18, WDR31, WDR41, WDR73, WDR76, WDR83OS, WEE1, WFS1, WSCD1, XRCC1, XRCC2, XRCC5, XRCC6, XRRA1, YBEY, YJEFN3, YPEL4, YPEL5, ZBTB24, ZBTB48, ZBTB8B, ZC3H8, ZCCHC17, ZCCHC4, ZFAND1, ZFAND5, ZFYVE16, ZMYM4, ZNF106, ZNF177, ZNF202, ZNF227, ZNF23, ZNF268, ZNF277, ZNF287, ZNF317, ZNF329, ZNF34, ZNF382, ZNF410, ZNF436, ZNF45, ZNF470, ZNF496, ZNF550, ZNF613, ZNF639, ZNF644, ZNF677, ZNF684, ZNF70, ZNF774, ZNF775, ZNF786, ZNF8, ZNF93, ZNG1A, ZNHIT3, ZSWIM9, ZUP1, ZWILCH
